Paper: PMC5171903
Gene lists read by software from the paper's tables and supplementary files (Rummagene). Names were converted to human gene symbols, whatever the organism studied; row order is not kept.

Column: ncomms13796-s2.xlsx-Sheet1-Supplementary_dataset1_Analysis_of_distant_metastasis-free_survival_DMFS_and_relapse-free_survival_RFS
Caption: Supplementary Data 1Analysis of distant metastasis-free survival (DMFS) and relapse-free survival (RFS). This data describes correlation between expression of GALNT members and DMFS and RFS
Genes (11): GALNT8, GALNT3, GATM, GALNT10, GALNT7, GALNT1, GALNT2, GALNT14, GALNT6, GALNT11, GALNT12
